Source: Rummagene, which extracts columns of genes from supplementary tables. Genes are given as human symbols even where the study used another organism, and not in the table's order.

Genes (5): IL6 NGF GAPDH CRP BDNF
Column: genes-15-00322.nxml-Table_2-Gene_of_Interest

Paper: PMC10970539
